Source: Rummagene, which extracts columns of genes from supplementary tables. Genes are given as human symbols even where the study used another organism, and not in the table's order.

Genes (13): DDX11, DESI2, DHDDS, DYNC2H1, FAM107B, GUK1, JAK2, MAP3K8, NALCN, PARVA, PTCH2, SHE, SLC44A1
Column: cancers-03-04191.nxml--Gene_Symbol
Caption: primary tumor and peripheral blood DNA samples from a patient with basal-like breast cancer (**Table 3**)  Unique tumor antigens identified through breast cancer genome sequencing and predicted binding to HLA-A2mutatedDDX11PTCH2PARVAJAK2DYNC2H1CMV pp65PPPDE1SHESLC44A1NALCNGP100280GUK1DHDDSMAP3K8FAM107B

Paper: PMC3763418
